Paper: PMC11157947
Source: Rummagene, which extracts columns of genes from supplementary tables. Genes are given as human symbols even where the study used another organism, and not in the table's order.

Column: 13148_2024_1686_MOESM1_ESM.xlsx-gene_list-ensembl_gene_id
Genes (99): A2M, ACYP2, ADGRB3, AGAP1, ALPL, ANKDD1A, APBB3, ARL17B, CABP5, CALD1, CAMSAP2, CCDC122, CD1C, CD38, CD9, CFD, CHN2, COL6A3, COMMD1, CORIN, CPT1A, CRYZ, DHX58, DNAH6, DNAH7, DTHD1, EEF1B2, EIF4B, ETV7, FCRLA, FOXP1, FSTL4, GCNT4, GDF7, GPC6, GSTM3, H1-3, H4C2, HELZ2, HESX1, HKDC1, IL15, IL6ST, IL7R, IRF7, ITSN1, JAM3, LRRC37A2, LRRN1, MMP1, MMRN1, MS4A1, MYADM, MYO3A, NEGR1, NET1, NHSL1, NLGN4Y, NOG, OASL, OSBPL5, PEX11G, PJA1, PLA2G4C, PLB1, PLEKHA5, PPCDC, PPP2R2B, PRKCE, RGPD1, RGPD2, RPL10, RPL13A, RPL18, RPL18A, RPL29, RPL32, RPL9, RPS14, RPS23, RPS28, S100P, SCO2, SEMA3A, SH2D2A, SLC22A16, SORCS3, SPATS2L, SPECC1, ST8SIA6, TGFBR3, TMEM163, TPM2, UNC93B1, VNN1, WNT16, ZCCHC2, ZNF208, ZNF257

Column: 13148_2024_1686_MOESM1_ESM.xlsx-gene_list-hgnc_symbol
Genes (100): A2M, ACYP2, ADGRB3, AGAP1, ALPL, ANKDD1A, APBB3, ARL17B, CABP5, CALD1, CAMSAP2, CCDC122, CD1C, CD38, CD9, CFD, CHN2, COL6A3, COMMD1, CORIN, CPT1A, CRYZ, DHX58, DNAH6, DNAH7, DTHD1, EEF1B2, EIF4B, ETV7, FCRLA, FOXP1, FSTL4, GCNT4, GDF7, GPC6, GSTM3, H1-3, H4C2, HELZ2, HESX1, HKDC1, IL15, IL6ST, IL7R, IRF7, ITSN1, JAM3, LRRC37A2, LRRN1, MMP1, MMRN1, MS4A1, MT-CO2, MYADM, MYO3A, NEGR1, NET1, NHSL1, NLGN4Y, NOG, OASL, OSBPL5, PEX11G, PJA1, PLA2G4C, PLB1, PLEKHA5, PPCDC, PPP2R2B, PRKCE, RGPD1, RGPD2, RPL10, RPL13A, RPL18, RPL18A, RPL29, RPL32, RPL9, RPS14, RPS23, RPS28, S100P, SCO2, SEMA3A, SH2D2A, SLC22A16, SORCS3, SPATS2L, SPECC1, ST8SIA6, TGFBR3, TMEM163, TPM2, UNC93B1, VNN1, WNT16, ZCCHC2, ZNF208, ZNF257
